Paper: PMC9484139
Gene lists read by software from the paper's tables and supplementary files (Rummagene). Names were converted to human gene symbols, whatever the organism studied; row order is not kept.

Column: 40104_2022_759_MOESM1_ESM.docx-0-Symbol
Caption: identified in the NC, HS, and PF groups, respectively. Compared with the NC group, **1**  Additional file 1: Table S1. List of some differentially expressed genes related to meat quality
Genes (120): AACS, ACACA, ACO1, ACOD1, ACOT9, ACSS1, ACSS2, ACTA1, ACTB, ACTN1, ACTR2, ACTR3, AFAP1, ALDOC, ANLN, ARPC1B, ARPC2, ARPC3, ARPC5, ARPC5L, ATG4B, ATP1A1, ATP2B1, ATP6AP2, ATP6V0B, ATP6V0D1, ATP6V0D2, ATP6V1A, ATP6V1B2, ATP6V1H, BCL2A1, BCL2L10, BCL6, BPGM, CARD11, CARD9, CNN2, COTL1, CPT2, CTSC, CTSH, CTSK, CTSS, CTSZ, CYP39A1, CYP4A22, DGKZ, DSTN, ENO1, ENO2, FBP1, FBP2, FSCN1, GPAT3, GPI, GYS1, HACD3, HIF1A, HSP90AB1, IFNGR2, ITPR2, JAK1, LDHA, LDHB, LDHD, LIPA, LMOD2, LMTK1, LPIN2, LPL, MFN2, MTMR7, MYC, MYL1, MYLK2, MYO18B, MYO1E, MYO1F, MYO7A, MYOM1, PDCD1, PDCD1LG2, PDCD2L, PDK4, PDP1, PFKFB3, PGAM1, PGD, PGK2, PGM1, PGM2, PGM2L1, PIK3CB, PIK3CD, PKM, PPARG, PPT1, PRKCQ, SERPINB5, SESN1, SKP2, SLC25A4, SLC25A5, SLC2A14, SLC2A6, SMAD3, SPIRE1, STK4, SUCLA2, TGFB1, TGFB2, TGFBR2, TLR4, TMOD1, TMOD4, TNFRSF1A, TNFRSF21, TNNI2, TNNT3, TPI1
